Paper: PMC12594975
Source: Rummagene, which extracts columns of genes from supplementary tables. Genes are given as human symbols even where the study used another organism, and not in the table's order.

Column: 41419_2025_8095_MOESM8_ESM.docx-1-Location
Genes (37): ACKR2, ARHGEF15, ATP5PF, BAG6, C12orf57, C2, C3, C4A, C5, C6, C6orf47, C7, C9, CENPX, CLIC1, DIO2, ELSPBP1, F10, F11, F12, F2, F3, F5, F7, F8, F9, GPANK1, H1-0, HMX1, HSPB8, MAB21L3, MSH5, PRB3, RLN2, UBA7, USE1, WHR1
